Gene lists read by software from the paper's tables and supplementary files (Rummagene). Names were converted to human gene symbols, whatever the organism studied; row order is not kept.

Genes (7): AKT1, PLK1, CHEK1, EGFR, ALK, PRKD1, SRC
Column: v1.xml-Table_3-Kinase_1

Paper: PMC3433406
